Source: Rummagene, which extracts columns of genes from supplementary tables. Genes are given as human symbols even where the study used another organism, and not in the table's order.

Genes (9): GIPC3, TBC1D24, MYO7A, CEP250, TMPRSS3, HGF, GATA3, SLITRK6, EPS8
Column: MGG3-13-e70080.nxml-TABLE_2-Gene

Genes (22): GRXCR1, USH2A, EPS8, MYO7A, SLC26A4, TRIOBP, CABP2, WHRN, LRTOMT, KCNJ10, GIPC3, SMPX, HGF, LHFPL5, MYO15A, PDZD7, OTOF, PTPRQ, TBC1D24, GATA3, TMPRSS3, OTOA
Column: MGG3-13-e70080-s001.xlsx-Master_Table-Unnamed_6

Genes (24): TMIE, PTPRQ, MYO7A, OTOF, GRXCR1, OTOA, TMPRSS3, SLC26A4, CEP250, LRTOMT, MYO15A, GIPC3, EPS8, GATA3, TBC1D24, HGF, PDZD7, SLITRK6, WHRN, LHFPL5, KCNJ10, TRIOBP, SMPX, CABP2
Column: MGG3-13-e70080-s001.xlsx-Sheet1-The_contribution_of_observed_genes_in_HHL_Azeri_cohort

Paper: PMC11836346
